Gene lists read by software from the paper's tables and supplementary files (Rummagene). Names were converted to human gene symbols, whatever the organism studied; row order is not kept.

Genes (19): ACTB, CTSA, CTSB, CTSC, CTSD, CTSE, CTSF, CTSG, CTSH, CTSK, CTSL, CTSO, CTSS, CTSW, CTSZ, GAPDH, LAMP1, LAMP2, MAP1LC3B
Column: pone.0316268.s001.docx-0-Gene

Paper: PMC11676526
